Paper: PMC11212411
Gene lists read by software from the paper's tables and supplementary files (Rummagene). Names were converted to human gene symbols, whatever the organism studied; row order is not kept.

Column: 12935_2024_3414_MOESM1_ESM.docx-1-Target
Genes (11): ATAD3B, ATAT1, FTO, GAPDH, HNRNPA2B1, HNRNPC, KAT2A, METTL3, MSH5, NFIC, POLG2
